Source: Rummagene, which extracts columns of genes from supplementary tables. Genes are given as human symbols even where the study used another organism, and not in the table's order.

Genes (7): ST13 DENND2B MMP11 CRYBG1 KLF6 ST14 SDCBP
Column: 13071_2020_3900_MOESM5_ESM.xlsx-Table_S2-Unnamed_2
Caption: with their hosts, a phylogenetic analysis was performed using the ML estimation method, and 2**5**  Additional file 5: Table S2. The accession numbers for GenBank sequences

Paper: PMC6961275
